Paper: PMC3826182
Source: Rummagene, which extracts columns of genes from supplementary tables. Genes are given as human symbols even where the study used another organism, and not in the table's order.

Column: v1.xml-Table_2-Symbol
Genes (38): AKAP8L ANTXR1 ASS1 BAG3 CIRBP CLDN1 CLDN11 CLK3 DRAM1 EPS15L1 FOS GADD45A GAS6 HK1 HRK IER5 IGFBP2 MMP3 NDRG1 OSGIN1 PPARG PSMC4 PSMD2 PTX3 PYCARD RARRES1 RARRES2 RASSF1 RND3 SFN TANC1 TFAP2A TNFRSF19 TNFRSF6B UBFD1 UBR1 UBR4 XAF1
